Source: Rummagene, which extracts columns of genes from supplementary tables. Genes are given as human symbols even where the study used another organism, and not in the table's order.

Genes (14): AK5, BNIP1, CDK14, DNAH9, FLNB, HMBOX1, MECOM, NHSL1, PALMD, PCSK5, RHBDD1, ROBO2, SMAD2, TRPM3
Column: animals-14-01695.nxml-Table_2-Gene

Genes (13): ABCC10, CIST1, DLK2, IQCN, KREMEN2, LRRC73, LYSMD2, MECOM, PALMD, SMAD2, SRI, TJAP1, YIPF3
Column: animals-14-01695.nxml-Table_3-Gene

Paper: PMC11171348
